Gene lists read by software from the paper's tables and supplementary files (Rummagene). Names were converted to human gene symbols, whatever the organism studied; row order is not kept.

Genes (52): SNORC SRPK2 GRM3 ZFYVE21 IGSF9B ASCL1 C2orf69 FES MAP3K11 NRGN RELA PLCH2 TCTN1 ANAPC7 PPP1R16B ARHGAP1 SIPA1 PCNX3 BCL11B HARBI1 ESAM RAD9B DGKZ DGKI IFT81 RNASEH2C AMBRA1 FURIN RFT1 ATP2A2 PPP1R13B MAIP1 PPP1CC GRIN2A GIGYF2 ARPC3 ZNF536 VSIG2 MSANTD2 FTCDNL1 ELAPOR2 CREB3L1 TYW5 VPS29 NGEF MDK GPN3 PPTC7 ACTR5 HVCN1 ATG13 FAM216A
Column: Table_1.XLSX-ANNOVAR-Proxies-Gene_refGene
Caption: identified using LDproxy (Machiela and Chanock, 2015). In total, we identified 1,258 proxy loci (**Supplementary Table S1**)  Click here for additional data file

Paper: PMC7744805
